Source: Rummagene, which extracts columns of genes from supplementary tables. Genes are given as human symbols even where the study used another organism, and not in the table's order.

Genes (15): ARAP1 BCL11A CDKAL1 FTO HMGA2 IGF2BP2 IRS1 JAZF1 KCNJ11 KCNQ1 SLC30A8 SPRY2 TCF7L2 THADA ZFAND6
Column: 1471-2105-13-231.nxml--Genea
Caption: In Table **4**  Comparison of point-wise and proxy MA of dBGaP GWAS for known type II diabetes genesBCL11AC2CD4A,C2CD4BCDKAL1CDKN2A, CDKN2BCENTD2FTOHHEX,IDEHMGA2IGF2BP2IRS1JAZF1KCNJ11KCNQ1LOC64673, IRS1RBMS1, ITGB6SLC30A8SPRY2TCF7L2THADATSPAN8,LGR5WFS1, PPP2R2CZFAND6

Paper: PMC3472171
